Source: Rummagene, which extracts columns of genes from supplementary tables. Genes are given as human symbols even where the study used another organism, and not in the table's order.

Genes (305): NCBP2, MIX23, CPSF3, CRIPT, G6PD, PDCD2, PPM1G, DSCC1, PSRC1, NCAPG, PRELID2, IER3IP1, TCOF1, IKBIP, MMP1, CCNJL, ANLN, EFTUD2, ZNF408, SLC41A3, SMOX, HSPA14, BEND3, MEX3A, HSPD1, PSMA1, GIT1, GPRIN1, MRPS23, EPO, ANAPC7, SLC2A1, MTHFD1L, RRP12, AACS, HDAC2, POLR1G, IQGAP3, AUP1, HDAC1, SPAST, MAPKAPK5, RGS20, UBE2S, CCT7, RBM45, CDC20, TSEN34, UBE2D2, ACYP1, SAAL1, WASF1, MPZL1, ERCC6L, SFPQ, PUS1, CDC25A, PLOD2, SKA1, GRPEL2, CHAC2, PRKRA, EZH2, ITGB1BP1, NUF2, ZCCHC17, DYNC1LI1, WDHD1, TTC27, UBE2L3, RAD54B, FARSB, SMYD5, MYCN, HAVCR1, UQCRH, GPATCH4, KPNA2, STMN1, CPSF6, NAP1L4, RTN3, AMD1, CSTPP1, SPPL3, MAD2L1, CHORDC1, SLC38A1, MCM6, B4GALT2, ZNF544, MED8, NDC80, TPD52L2, PSMC3IP, CFHR4, LPCAT1, DENR, EXTL2, PRR11, CDCA3, NPM1, POLA2, OLA1, GNG5, KIF18B, RIMS3, TRMT6, UBE2E1, TIMCC, PPIA, TFAP4, RAN, MRTO4, KIF2C, ALDOA, GPN2, TIMM23, PTTG1, NUCLEOLIN, EIF3M, HMMR, SSBP1, REXO4, DTYMK, YIF1B, SSRP1, CCNB1, ETV5, SNRPD1, SLC1A5, CAD, POLR2H, EIF1AD, COMMD3, EEF1E1, ING5, SUV39H2, RUMY2, EIF2B5, SLC16A3, PFKFB4, PDSS1, MYBL2, PARD6B, NAT10, TRAPPC4, KTI12, BRIX1, DEPDC1, RNF7, CCT6A, NAP1L1, SEC61A1, RUMY4, EIF3B, SLC39A10, TTLL1, TMEM115, IMPDH1, GPN1, CENPA, WDR55, UBE2F, DBF4, WDR35, GAS2L3, CENPH, TMEM106C, OTUB1, KIF18A, FTSJ1, RANBP1, UCK2, ZFP41, RRM2, RRAGC, E2F6, NUP37, TXNDC9, PPIH, FZD7, PTPMT1, GTSE1, CDK4, CHEK1, DLGAP5, CENPO, PIGU, SASS6, BCAT1, CFL1, RAMP3, CAPN10, RPF2, GRIN2D, TRNP1, RUMY1, NEIL3, ADSL, NOP58, SEPHS1, SMS, NIF3L1, C18orf21, MED19, ZWINT, MARCKSL1, MBOAT7, ATIC, DHX37, BIRC5, TTK, TRIP13, KIF20A, YBX1, BUB1, MELK, GLRX3, MYCBP, CDCA8, PRKCD, KDELR1, PLK1, TRIM28, RALA, TMEM120B, CENPL, MCM10, NADSYN1, RBM17, MRPL53, SUB1, VPS37C, MED10, DHX34, PRR13, PHOSPHO2, ANXA10, SMARCD1, DNAAF10, FHL3, TPX2, FIBP, DCUN1D5, ANP32B, MRPL9, FSD1L, ATP1B3, CCT4, EXOSC3, MRPL17, CENPE, SSR3, C18orf54, LYPLA2, BCORL1, GPSM2, YKT6, EXO1, CCT5, CCT2, SANBR, PSMD14, GTF2H1, DYNLL1, ANKRD13B, EIF5B, TUBA1C, ECT2, VPS26A, CLCN2, TPRKB, MTMR2, CKS2, CCDC137, STIP1, STX3, CLEC3B, GINS1, ZNF239, SSB, KCMF1, NOL10, STK25, FABP6, TUBG1, CCDC34, CDCA2, CDC6, METTL1, TIMM9, DCTN2, GTPBP4, SPC25, CEP55, PBK, POF1B, RACGAP1, ESCO2, POLQ, TXNL4A, THOC5, ELOVL1, HJURP
Column: 12920_2022_1207_MOESM1_ESM.docx-0-ID
Caption: 50 normal samples were downloaded from The Cancer Genome Atlas (TCGA) database on July **1**  Additional file 1. Fig. S1. PRISMA flow diagram for data collection. Fig. S2. Survival analyses for m6A regulators associated with overall survival of patients with HCC. Fig. S3. Unsupervised consensus clustering analysis of patients with HCC. Fig. S4. GSVA analyses of the three m6A regulator-based expression patterns. Table S1. Prognostic m6A-related genes among three m6A regulator-based expression patterns

Paper: PMC8905789
